Paper: PMC10027464
Source: Rummagene, which extracts columns of genes from supplementary tables. Genes are given as human symbols even where the study used another organism, and not in the table's order.

Column: v1.xml-Table_8-Top_SNP_Gene
Genes (17): ABCA1 ABCG8 ALDH1A2 APOB APOE CDH1 CEBPG CELSR2 CETP GCKR GPR139 LDLR LLGL1 LPA PCSK9 SCARB1 ZPR1
